Paper: PMC9835248 (part 1 of 2)
Source: Rummagene, which extracts columns of genes from supplementary tables. Genes are given as human symbols even where the study used another organism, and not in the table's order.

Column: 40478_2022_1496_MOESM1_ESM.xlsx-ONS76_SIGNIFICANT_GENES-FeatureID
Caption: expression similarities and determined significantly up- and downregulated genes between the clusters (Additional file **1**)  Additional file 1. scRNAseq data ONS76 HD-MB 03 - ALL SIGNIFICANT GENES PER CLUSTER. This is and Excel spreadsheet that contains data relating to all the significantly altered genes with their associated Log2 fold change and p-values
Genes (813): ABL2, ACADVL, ACP1, ACTB, ACTG1, ACTN1, AHSA1, ANAPC11, ANKRD28, ANP32B, ANXA1, ANXA2, AP2M1, AP2S1, AP3S1, APEX1, APOE, AREG, ARF1, ARF4, ARGLU1, ARID5B, ARL6IP4, ARLN, ARPC2, ARPC3, ATF3, ATF4, ATOX1, ATP1A1, ATP5F1A, ATP5F1B, ATP5F1C, ATP5F1D, ATP5F1E, ATP5IF1, ATP5MC1, ATP5MC2, ATP5MC3, ATP5ME, ATP5MF, ATP5MG, ATP5MJ, ATP5MK, ATP5PB, ATP5PD, ATP5PF, ATP5PO, ATP6V0B, ATP6V0E1, ATP6V1F, ATP6V1G1, ATRAID, AURKAIP1, B2M, BANF1, BBLN, BEX3, BIRC5, BNIP3, BRK1, BSG, BST2, BTF3, BTG1, BUD31, BZW1, C11orf58, C12orf57, C19orf53, C1QBP, C1R, CA9, CALD1, CALM1, CALM2, CALR, CALU, CANX, CAP1, CAPZA2, CAPZB, CAV1, CBX3, CCDC14, CCDC34, CCL2, CCN1, CCN2, CCNB1, CCNI, CCNL1, CCNL2, CCT2, CCT3, CCT4, CCT5, CCT6A, CCT7, CCT8, CD151, CD164, CD44, CD63, CDC37, CDK4, CDKN1A, CEBPD, CFL1, CHCHD10, CHCHD2, CHMP2A, CHMP5, CIAO2B, CIRBP, CKB, CKS1B, CKS2, CLIC1, CLTA, CNBP, CNN3, CNPY2, COL1A1, COL1A2, COL3A1, COL4A1, COL4A2, COL5A1, COL5A2, COL6A1, COL6A2, COL6A3, COL7A1, COMMD6, COPE, COPS6, COPS9, COX4I1, COX5A, COX5B, COX6A1, COX6B1, COX6C, COX7A2, COX7B, COX7C, COX8A, COXFA4, CRIP2, CSDE1, CSNK1A1, CSNK2B, CST3, CSTB, CTDNEP1, CTHRC1, CTSD, CUTA, CXCL8, CXXC5, CYBA, CYC1, CYCS, CYP1B1, DAD1, DBI, DCBLD2, DDOST, DDX18, DDX24, DDX46, DDX5, DEK, DMAC1, DNAJA1, DNAJB1, DNAJB6, DPM2, DPP7, DUSP1, DUSP2, DUT, DYNLL1, EBNA1BP2, ECH1, EDF1, EEF1A1, EEF1B2, EEF1D, EEF2, EGR1, EID1, EIF1, EIF2S1, EIF2S2, EIF3E, EIF3F, EIF3G, EIF3H, EIF3I, EIF3J, EIF3K, EIF3L, EIF3M, EIF4A1, EIF4A2, EIF4EBP1, EIF4G2, EIF4H, EIF5, EIF5A, EIF5B, EIF6, ELOB, ELOC, EMP3, ENO1, ENY2, ERGIC3, ERH, ERP29, ERRFI1, FAAP20, FAM162A, FAU, FBL, FDPS, FIS1, FKBP10, FKBP1A, FKBP2, FKBP3, FKBP8, FLNA, FLOT1, FN1, FOS, FOSB, FOXP1, FSTL1, FTH1, FTL, FUS, FXYD5, GADD45GIP1, GAPDH, GNAI3, GNAS, GNB2, GNG5, GOLGA8A, GPX4, GRN, GSTM3, GSTP1, GUK1, H1-2, H2AC6, H2AZ1, H2AZ2, H2BC5, H3-3A, H3-3B, H4C3, HIGD2A, HINT1, HLA-A, HLA-B, HLA-C, HLA-DQB1, HMGA1, HMGB1, HMGB2, HMGN1, HMGN2, HMGN3, HNRNPA0, HNRNPA1, HNRNPA2B1, HNRNPA3, HNRNPAB, HNRNPC, HNRNPD, HNRNPDL, HNRNPH1, HNRNPK, HNRNPU, HSBP1, HSP90AA1, HSP90AB1, HSP90B1, HSPA5, HSPA8, HSPB1, HSPD1, HSPE1, HTRA1, ID1, ID3, IER2, IER3, IFI27, IFI27L2, IFI44L, IFI6, IFITM2, IFITM3, IGFBP4, IGFBP5, IGFBP7, IL32, ILF2, IMPDH2, INHBA, ISG15, ITGB1, ITM2B, JPT1, JTB, JUN, JUNB, JUND, KDELR1, KMT2E, KPNA2, KPNB1, KRT10, KRT18, KTN1, LAMTOR1, LAMTOR4, LAMTOR5, LAPTM4A, LDHA, LDHB, LGALS1, LGALS3, LGALS3BP, LMAN2, LMNA, LOXL1, LSM2, LSM3, LSM4, LSM5, LSM7, LSM8, LTAP1, LY6E, MACROH2A1, MAGED2, MARCKS, MARCKSL1, MCL1, MCM7, MDH2, METAP2, MFAP2, MICOS10, MICOS13, MIF, MLF2, MORF4L1, MORF4L2, MRC2, MRFAP1, MRPL12, MRPL14, MRPL18, MRPL20, MRPL21, MRPL41, MRPL51, MRPL52, MRPS21, MT1E, MT1X, MT2A, MTCH1, MTDH, MYDGF, MYL6, MYL6B, MZT2A, MZT2B, N4BP2L2, NACA, NAMPT, NAP1L1, NASP, NCSTN, NDN, NDUFA1, NDUFA11, NDUFA12, NDUFA13, NDUFA2, NDUFB1, NDUFB10, NDUFB11, NDUFB2, NDUFB4, NDUFB5, NDUFB7, NDUFB9, NDUFC2, NDUFS5, NDUFS6, NDUFS8, NEDD8, NENF, NFKBIA, NFKBIZ, NHP2, NME1, NME4, NNMT, NOC2L, NOL7, NOP10, NOP53, NPC2, NPM1, NR4A1, NR4A2, NUCB1, NUCKS1, NUCLEOLIN, NUDC, OAZ1, OCIAD2, ORMDL1, OS9, OST4, OXA1L, P4HA2, P4HB, PA2G4, PABPC1, PABPN1, PAGE5, PAIP2, PAPOLA, PARK7, PCBP1, PCBP2, PCLAF, PCMT1, PCOLCE, PCSK1N, PDAP1, PDCD2, PDCD5, PDIA3, PDIA4, PDIA6, PDLIM1, PDLIM4, PDLIM7, PFDN2, PFDN5, PFDN6, PFN1, PFN2, PGAM1, PGK1, PHB1, PHB2, PHGDH, PHLDA1, PHPT1, PIH1D1, PKM, PLCG2, PLD3, PLEC, PLOD1, PLOD2, PLOD3, PLP2, PMEPA1, PNISR, PNN, PNRC1, POLR2F, POLR2H, POLR2I, POLR2J, POLR2J3, POLR2K, POLR2L, POMP, PPDPF, PPIA, PPIB, PPIC, PPP1CA, PPP1R15A, PRDX1, PRDX2, PRDX4, PRDX5, PRDX6, PRELID1, PRKCSH, PRPF38B, PRRC2C, PSAP, PSMA1, PSMA3, PSMA4, PSMA5, PSMA7, PSMB1, PSMB2, PSMB3, PSMB4, PSMB5, PSMB6, PSMB7, PSMC4, PSMC5, PSMD4, PSMD7, PSMD8, PSME1, PSME2, PTGES3, PTMA, PTMS, PTTG1, RAB13, RABAC1, RABGGTB, RAC1, RACK1, RAN, RANBP1, RBM3, RBM39, RBM8A, RBMX, RBX1, RER1, RHEB, RHOA, RHOBTB3, RHOC, RIC3, RNASEH2C, RNF7, RNPS1, ROMO1, RPA3, RPL10, RPL10A, RPL11, RPL12, RPL13, RPL13A, RPL14, RPL15, RPL17, RPL18, RPL18A, RPL19, RPL21, RPL22, RPL22L1, RPL23, RPL23A, RPL24, RPL26, RPL26L1, RPL27, RPL27A, RPL28, RPL29, RPL3, RPL30, RPL31, RPL32, RPL34, RPL35, RPL35A, RPL36, RPL36A, RPL36AL, RPL37, RPL37A, RPL38, RPL39, RPL4, RPL41, RPL5, RPL6, RPL7, RPL7A, RPL8, RPL9, RPLP0, RPLP1, RPLP2, RPS10, RPS11, RPS12, RPS13, RPS14, RPS15, RPS15A, RPS16, RPS17, RPS18, RPS19, RPS2, RPS20, RPS21, RPS23, RPS24, RPS25, RPS26, RPS27, RPS27A, RPS27L, RPS28, RPS29, RPS3, RPS3A, RPS4X, RPS5, RPS6, RPS7, RPS8, RPS9, RPSA, RSL1D1, RSL24D1, RSRP1, RTN4, RTRAF, RUVBL2, S100A10, S100A11, S100A2, S100A6, SAP18, SAT1, SCAND1, SDC2, SDHC, SEC61B, SEC61G, SEC62, SELENOH, SELENOK, SELENOW, SEM1, SEPTIN7, SERBP1, SERF2, SERP1, SERPINE2, SERPINH1, SERTAD1, SET, SF1, SF3B1, SF3B5, SF3B6, SFPQ, SH3BGRL3, SIVA1, SKP1, SLC16A3, SLC25A3, SLC25A5, SLC25A6, SLC38A2, SLIRP, SLPI, SMDT1, SNAI2, SNRPB, SNRPC, SNRPD1, SNRPD2, SNRPE, SNRPF, SNRPG, SNRPN, SNU13, SNX3, SOD1, SON, SOX4, SPANXB1, SPARC, SPCS1, SPCS2, SPTSSA, SRP14, SRP9, SRSF10, SRSF11, SRSF2, SRSF3, SRSF5, SRSF7, SRSF9, SSB, SSBP1, SSR2, SSR4, SSRP1, SSU72, ST13, STMN1, STOML2, SUB1, SUMO1, SUMO2, SYNJ2, TAGLN2, TBCA, TCP1, TENT5A, TGFBI, TIMM13, TIMM8B, TIMP1, TIMP3, TMA7, TMBIM6, TMCO1, TMED10, TMED2, TMED3, TMED9, TMEM147, TMEM14C, TMEM167A, TMEM179B, TMEM258, TMEM45A, TMEM59, TMSB10, TMSB4X, TNC, TNFRSF12A, TOMM20, TOMM7, TOP2A, TPI1, TPM1, TPM2, TPM3, TPM4, TPT1, TRA2B, TRIR, TRMT112, TRMT13, TSC22D1, TSHZ2, TSPO, TTC14, TTC3, TUBA1A, TUBA1B, TUBB, TUBB4B, TUFM, TXN, TXNDC17, UBA52, UBB, UBC, UBE2B, UBE2C, UBE2D2, UBE2D3, UBE2S, UBL5, UBXN1, UCHL1, UQCC2, UQCR10, UQCR11, UQCRB, UQCRH, UQCRQ, UXT, VCAM1, VDAC1, VDAC2, VIM, VKORC1, VMP1, WSB1, WTAP, XRCC5, XRCC6, YBX1, YWHAB, YWHAE, YWHAQ, YWHAZ, ZFAND5, ZFP36L1, ZNF706, ZNHIT1, ZRANB2

Column: 40478_2022_1496_MOESM1_ESM.xlsx-ONS76_SIGNIFICANT_GENES-FeatureName
Genes (825): ABL2, ACADVL, ACP1, ACTB, ACTG1, ACTN1, AHSA1, ANAPC11, ANKRD28, ANP32B, ANXA1, ANXA2, AP2M1, AP2S1, AP3S1, APEX1, APOE, AREG, ARF1, ARF4, ARGLU1, ARID5B, ARL6IP4, ARLN, ARPC2, ARPC3, ATF3, ATF4, ATOX1, ATP1A1, ATP5F1A, ATP5F1B, ATP5F1C, ATP5F1D, ATP5F1E, ATP5IF1, ATP5MC1, ATP5MC2, ATP5MC3, ATP5ME, ATP5MF, ATP5MG, ATP5MJ, ATP5MK, ATP5PB, ATP5PD, ATP5PF, ATP5PO, ATP6V0B, ATP6V0E1, ATP6V1F, ATP6V1G1, ATRAID, AURKAIP1, B2M, BANF1, BBLN, BEX3, BIRC5, BNIP3, BRK1, BSG, BST2, BTF3, BTG1, BUD31, BZW1, C11orf58, C12orf57, C19orf53, C1QBP, C1R, CA9, CALD1, CALM1, CALM2, CALR, CALU, CANX, CAP1, CAPZA2, CAPZB, CAV1, CBX3, CCDC14, CCDC34, CCL2, CCN1, CCN2, CCNB1, CCNI, CCNL1, CCNL2, CCT2, CCT3, CCT4, CCT5, CCT6A, CCT7, CCT8, CD151, CD164, CD44, CD63, CDC37, CDK4, CDKN1A, CEBPD, CFL1, CHCHD10, CHCHD2, CHMP2A, CHMP5, CIAO2B, CIRBP, CKB, CKS1B, CKS2, CLIC1, CLTA, CNBP, CNN3, CNPY2, COL1A1, COL1A2, COL3A1, COL4A1, COL4A2, COL5A1, COL5A2, COL6A1, COL6A2, COL6A3, COL7A1, COMMD6, COPE, COPS6, COPS9, COX4I1, COX5A, COX5B, COX6A1, COX6B1, COX6C, COX7A2, COX7B, COX7C, COX8A, COXFA4, CRIP2, CSDE1, CSNK1A1, CSNK2B, CST3, CSTB, CTDNEP1, CTHRC1, CTSD, CUTA, CXCL8, CXXC5, CYBA, CYC1, CYCS, CYP1B1, DAD1, DBI, DCBLD2, DDOST, DDX18, DDX24, DDX46, DDX5, DEK, DMAC1, DNAJA1, DNAJB1, DNAJB6, DPM2, DPP7, DUSP1, DUSP2, DUT, DYNLL1, EBNA1BP2, ECH1, EDF1, EEF1A1, EEF1B2, EEF1D, EEF2, EGR1, EID1, EIF1, EIF2S1, EIF2S2, EIF3E, EIF3F, EIF3G, EIF3H, EIF3I, EIF3J, EIF3K, EIF3L, EIF3M, EIF4A1, EIF4A2, EIF4EBP1, EIF4G2, EIF4H, EIF5, EIF5A, EIF5B, EIF6, ELOB, ELOC, EMP3, ENO1, ENY2, ERGIC3, ERH, ERP29, ERRFI1, FAAP20, FAM162A, FAU, FBL, FDPS, FIS1, FKBP10, FKBP1A, FKBP2, FKBP3, FKBP8, FLNA, FLOT1, FN1, FOS, FOSB, FOXP1, FSTL1, FTH1, FTL, FUS, FXYD5, GADD45GIP1, GAPDH, GNAI3, GNAS, GNB2, GNG5, GOLGA8A, GPX4, GRN, GSTM3, GSTP1, GUK1, H1-2, H2AC6, H2AZ1, H2AZ2, H2BC5, H3-3A, H3-3B, H4C3, HIGD2A, HINT1, HLA-A, HLA-B, HLA-C, HLA-DQB1, HMGA1, HMGB1, HMGB2, HMGN1, HMGN2, HMGN3, HNRNPA0, HNRNPA1, HNRNPA2B1, HNRNPA3, HNRNPAB, HNRNPC, HNRNPD, HNRNPDL, HNRNPH1, HNRNPK, HNRNPU, HSBP1, HSP90AA1, HSP90AB1, HSP90B1, HSPA5, HSPA8, HSPB1, HSPD1, HSPE1, HTRA1, ID1, ID3, IER2, IER3, IFI27, IFI27L2, IFI44L, IFI6, IFITM2, IFITM3, IGFBP4, IGFBP5, IGFBP7, IL32, ILF2, IMPDH2, INHBA, ISG15, ITGB1, ITM2B, JPT1, JTB, JUN, JUNB, JUND, KDELR1, KMT2E, KPNA2, KPNB1, KRT10, KRT18, KTN1, LAMTOR1, LAMTOR4, LAMTOR5, LAPTM4A, LDHA, LDHB, LGALS1, LGALS3, LGALS3BP, LMAN2, LMNA, LOXL1, LSM2, LSM3, LSM4, LSM5, LSM7, LSM8, LTAP1, LY6E, MACROH2A1, MAGED2, MARCKS, MARCKSL1, MCL1, MCM7, MDH2, METAP2, MFAP2, MICOS10, MICOS13, MIF, MLF2, MORF4L1, MORF4L2, MRC2, MRFAP1, MRPL12, MRPL14, MRPL18, MRPL20, MRPL21, MRPL41, MRPL51, MRPL52, MRPS21, MT-ATP6, MT-CO1, MT-CO2, MT-CO3, MT-CYB, MT-ND1, MT-ND2, MT-ND3, MT-ND4, MT-ND4L, MT-ND5, MT-ND6, MT1E, MT1X, MT2A, MTCH1, MTDH, MYDGF, MYL6, MYL6B, MZT2A, MZT2B, N4BP2L2, NACA, NAMPT, NAP1L1, NASP, NCSTN, NDN, NDUFA1, NDUFA11, NDUFA12, NDUFA13, NDUFA2, NDUFB1, NDUFB10, NDUFB11, NDUFB2, NDUFB4, NDUFB5, NDUFB7, NDUFB9, NDUFC2, NDUFS5, NDUFS6, NDUFS8, NEDD8, NENF, NFKBIA, NFKBIZ, NHP2, NME1, NME4, NNMT, NOC2L, NOL7, NOP10, NOP53, NPC2, NPM1, NR4A1, NR4A2, NUCB1, NUCKS1, NUCLEOLIN, NUDC, OAZ1, OCIAD2, ORMDL1, OS9, OST4, OXA1L, P4HA2, P4HB, PA2G4, PABPC1, PABPN1, PAGE5, PAIP2, PAPOLA, PARK7, PCBP1, PCBP2, PCLAF, PCMT1, PCOLCE, PCSK1N, PDAP1, PDCD2, PDCD5, PDIA3, PDIA4, PDIA6, PDLIM1, PDLIM4, PDLIM7, PFDN2, PFDN5, PFDN6, PFN1, PFN2, PGAM1, PGK1, PHB1, PHB2, PHGDH, PHLDA1, PHPT1, PIH1D1, PKM, PLCG2, PLD3, PLEC, PLOD1, PLOD2, PLOD3, PLP2, PMEPA1, PNISR, PNN, PNRC1, POLR2F, POLR2H, POLR2I, POLR2J, POLR2J3, POLR2K, POLR2L, POMP, PPDPF, PPIA, PPIB, PPIC, PPP1CA, PPP1R15A, PRDX1, PRDX2, PRDX4, PRDX5, PRDX6, PRELID1, PRKCSH, PRPF38B, PRRC2C, PSAP, PSMA1, PSMA3, PSMA4, PSMA5, PSMA7, PSMB1, PSMB2, PSMB3, PSMB4, PSMB5, PSMB6, PSMB7, PSMC4, PSMC5, PSMD4, PSMD7, PSMD8, PSME1, PSME2, PTGES3, PTMA, PTMS, PTTG1, RAB13, RABAC1, RABGGTB, RAC1, RACK1, RAN, RANBP1, RBM3, RBM39, RBM8A, RBMX, RBX1, RER1, RHEB, RHOA, RHOBTB3, RHOC, RIC3, RNASEH2C, RNF7, RNPS1, ROMO1, RPA3, RPL10, RPL10A, RPL11, RPL12, RPL13, RPL13A, RPL14, RPL15, RPL17, RPL18, RPL18A, RPL19, RPL21, RPL22, RPL22L1, RPL23, RPL23A, RPL24, RPL26, RPL26L1, RPL27, RPL27A, RPL28, RPL29, RPL3, RPL30, RPL31, RPL32, RPL34, RPL35, RPL35A, RPL36, RPL36A, RPL36AL, RPL37, RPL37A, RPL38, RPL39, RPL4, RPL41, RPL5, RPL6, RPL7, RPL7A, RPL8, RPL9, RPLP0, RPLP1, RPLP2, RPS10, RPS11, RPS12, RPS13, RPS14, RPS15, RPS15A, RPS16, RPS17, RPS18, RPS19, RPS2, RPS20, RPS21, RPS23, RPS24, RPS25, RPS26, RPS27, RPS27A, RPS27L, RPS28, RPS29, RPS3, RPS3A, RPS4X, RPS5, RPS6, RPS7, RPS8, RPS9, RPSA, RSL1D1, RSL24D1, RSRP1, RTN4, RTRAF, RUVBL2, S100A10, S100A11, S100A2, S100A6, SAP18, SAT1, SCAND1, SDC2, SDHC, SEC61B, SEC61G, SEC62, SELENOH, SELENOK, SELENOW, SEM1, SERBP1, SERF2, SERP1, SERPINE2, SERPINH1, SERTAD1, SET, SF1, SF3B1, SF3B5, SF3B6, SFPQ, SH3BGRL3, SIVA1, SKP1, SLC16A3, SLC25A3, SLC25A5, SLC25A6, SLC38A2, SLIRP, SLPI, SMDT1, SNAI2, SNRPB, SNRPC, SNRPD1, SNRPD2, SNRPE, SNRPF, SNRPG, SNRPN, SNU13, SNX3, SOD1, SOD2, SON, SOX4, SPANXB1, SPARC, SPCS1, SPCS2, SPTSSA, SRP14, SRP9, SRSF10, SRSF11, SRSF2, SRSF3, SRSF5, SRSF7, SRSF9, SSB, SSBP1, SSR2, SSR4, SSRP1, SSU72, ST13, STMN1, STOML2, SUB1, SUMO1, SUMO2, SYNJ2, TAGLN2, TBCA, TCP1, TENT5A, TGFBI, TIMM13, TIMM8B, TIMP1, TIMP3, TMA7, TMBIM6, TMCO1, TMED10, TMED2, TMED3, TMED9, TMEM147, TMEM14C, TMEM167A, TMEM179B, TMEM258, TMEM45A, TMEM59, TMSB10, TMSB4X, TNC, TNFRSF12A, TOMM20, TOMM7, TOP2A, TPI1, TPM1, TPM2, TPM3, TPM4, TPT1, TRA2B, TRIR, TRMT112, TRMT13, TSC22D1, TSHZ2, TSPO, TTC14, TTC3, TUBA1A, TUBA1B, TUBB, TUBB4B, TUFM, TXN, TXNDC17, UBA52, UBB, UBC, UBE2B, UBE2C, UBE2D2, UBE2D3, UBE2S, UBL5, UBXN1, UCHL1, UQCC2, UQCR10, UQCR11, UQCRB, UQCRH, UQCRQ, UXT, VCAM1, VDAC1, VDAC2, VIM, VKORC1, VMP1, WSB1, WTAP, XRCC5, XRCC6, YBX1, YWHAB, YWHAE, YWHAQ, YWHAZ, ZFAND5, ZFP36L1, ZNF706, ZNHIT1, ZRANB2

Column: 40478_2022_1496_MOESM1_ESM.xlsx-HD-MB_03_SIGNIFICANT_GENES-FeatureID
Genes (1854): AARSD1, ABCA5, ABCE1, ABCF1, ABHD14B, ABL2, ABRAXAS1, ACAA2, ACADVL, ACAP3, ACAT1, ACBD6, ACOT7, ACP1, ACTB, ACTC1, ACTG1, ACTR10, ADAR, ADGRV1, ADH5, ADIPOR1, ADISSP, ADRM1, AEN, AHCY, AHSA1, AIMP1, AIP, AIPL1, AK2, AK4, AK6, AKAP9, AKR1A1, AKR1B1, ALDH2, ALDOA, ALG3, ALKBH7, AMD1, AMZ2, ANAPC11, ANAPC16, ANAPC5, ANKRD11, ANKRD12, ANP32A, ANP32B, ANP32E, ANXA2, AP2M1, AP2S1, AP3S1, AP5M1, APEX1, APH1A, APLP2, APMAP, APP, APRT, AQP1, ARF1, ARF4, ARGLU1, ARHGDIA, ARID1B, ARID4A, ARID4B, ARIH1, ARL2, ARL3, ARL4D, ARL6IP1, ARL6IP4, ARL6IP6, ARLN, ARPC1A, ARPC2, ARPC3, ARPC5, ARPC5L, ARPP19, ASH1L, ASNS, ASPH, ASPSCR1, ASS1, ATF4, ATF6B, ATIC, ATOX1, ATP11C, ATP1A1, ATP1B3, ATP2B1, ATP5F1A, ATP5F1B, ATP5F1C, ATP5F1D, ATP5F1E, ATP5IF1, ATP5MC1, ATP5MC2, ATP5MC3, ATP5ME, ATP5MF, ATP5MG, ATP5MJ, ATP5MK, ATP5PB, ATP5PD, ATP5PF, ATP5PO, ATP6AP2, ATP6V0A1, ATP6V0B, ATP6V1E1, ATP6V1F, ATP6V1G1, ATRAID, ATRX, ATXN10, ATXN2, ATXN2L, AUP1, AURKAIP1, AURKB, AUTS2, B2M, B3GAT2, B3GAT3, B4GALT3, BAG1, BAIAP2, BANF1, BASP1, BAX, BAZ2B, BBC3, BBLN, BCAP31, BCAT1, BCCIP, BCL7B, BCLAF1, BEX3, BFAR, BIRC5, BIRC6, BLMH, BLOC1S1, BLVRA, BNIP3, BOLA3, BOP1, BPTF, BRD2, BRI3, BRIX1, BRK1, BRWD1, BSG, BTF3, BTF3L4, BTG1, BTG2, BTG3, BUB3, BUD23, BUD31, BYSL, BZW1, BZW2, C11orf58, C12orf57, C12orf75, C15orf61, C19orf53, C1QBP, C1orf35, C8orf33, CA12, CA14, CA4, CACYBP, CALD1, CALM1, CALM2, CALM3, CALR, CALU, CAMLG, CAMTA1, CAND1, CANX, CAPZA2, CAPZB, CARHSP1, CBR4, CBX1, CBX3, CBX5, CCDC12, CCDC124, CCDC14, CCDC144A, CCDC181, CCDC25, CCDC34, CCDC59, CCDC85B, CCDC86, CCDC88A, CCNA2, CCNB1, CCNB1IP1, CCNB2, CCNC, CCND2, CCND3, CCNG1, CCNI, CCNL1, CCNL2, CCNQ, CCT2, CCT3, CCT4, CCT5, CCT6A, CCT7, CCT8, CD151, CD320, CD44, CD47, CD55, CD63, CDC123, CDC20, CDC37, CDC42EP3, CDCA3, CDCA5, CDCA7, CDH15, CDK1, CDK10, CDK12, CDK13, CDK4, CDKAL1, CDKN1A, CDKN3, CDT1, CEBPZ, CEBPZOS, CELF1, CENPF, CENPV, CENPW, CENPX, CEP83, CFAP20, CFL1, CHCHD10, CHCHD2, CHCHD3, CHCHD6, CHD9, CHLSN, CHMP2A, CHMP4A, CHMP5, CHTOP, CIAO2B, CIRBP, CISD1, CKB, CKS1B, CKS2, CLIC1, CLNS1A, CLPP, CLSTN1, CLTA, CMBL, CMPK1, CMSS1, CNBP, CNIH1, CNIH4, CNN3, CNOT7, CNPY2, COA1, COA4, COA6, COL16A1, COL27A1, COMMD3, COMMD6, COMT, COPE, COPRS, COPS2, COPS6, COPS8, COPS9, COPZ1, COQ8A, COTL1, COX14, COX17, COX20, COX4I1, COX5A, COX5B, COX6A1, COX6B1, COX6C, COX7A2, COX7A2L, COX7B, COX7C, COX8A, COXFA4, CPNE1, CPNE7, CRLS1, CRTAP, CRYAB, CS, CSDE1, CSKMT, CSNK1A1, CSNK1D, CSNK2A1, CSNK2B, CSRP2, CST3, CSTB, CTNNAL1, CUEDC2, CUTA, CYB5B, CYC1, CYCS, CYP1B1, DAAM1, DAD1, DAP3, DARS1, DBI, DCAF13, DCLRE1C, DCTN2, DCTN3, DCTPP1, DCXR, DDB1, DDB2, DDIT3, DDIT4, DDOST, DDX1, DDX17, DDX18, DDX21, DDX24, DDX39A, DDX46, DDX5, DDX50, DDX54, DEGS1, DEK, DGUOK, DHDDS, DHRS7, DHX15, DHX36, DHX57, DKC1, DMAC1, DNAJA1, DNAJA3, DNAJB6, DNAJB9, DNAJC15, DNAJC2, DNAJC4, DNAJC7, DNAJC8, DNAJC9, DNASE1, DNPEP, DNPH1, DPH5, DPP7, DPY30, DRAM2, DRG1, DST, DSTN, DTD1, DTYMK, DUSP14, DUSP2, DUT, DYNLL1, DYNLRB1, DYNLT1, DYRK4, EBNA1BP2, EBP, EBPL, ECH1, ECHS1, ECI1, EDF1, EEF1A1, EEF1B2, EEF1D, EEF1E1, EEF2, EFCAB10, EFNA5, EI24, EID1, EIF1, EIF1AX, EIF1AY, EIF1B, EIF2A, EIF2D, EIF2S2, EIF2S3, EIF3A, EIF3B, EIF3D, EIF3E, EIF3F, EIF3G, EIF3H, EIF3I, EIF3J, EIF3K, EIF3L, EIF3M, EIF4A1, EIF4A2, EIF4A3, EIF4B, EIF4E, EIF4E2, EIF4EBP1, EIF4G1, EIF4G2, EIF4H, EIF5, EIF5B, EIF6, ELAVL1, ELOB, ELOC, ELP2, EMC10, EMC4, EMC9, EML4, EMP2, ENAH, ENO1, ENO2, ENO3, ENOPH1, ENSA, ENTPD6, ENY2, EPC1, EPRS1, ERGIC3, ERH, ERP29, ESD, ESF1, ETFA, ETFB, EWSR1, EXOC5, EXOC7, EXOSC5, EXOSC7, EXOSC8, EZR, FAAP20, FABP5, FADS1, FAM133B, FAM13A, FAM161A, FAM162A, FAM174C, FAM184B, FAM216A, FAM89A, FARSB, FASTKD4, FAU, FBL, FBLN1, FBXO17, FDPS, FDXR, FEN1, FEZ2, FH, FHIT, FHL1, FHL2, FIBP, FIS1, FKBP11, FKBP1A, FKBP2, FKBP3, FKBP4, FKBP8, FLNA, FLOT1, FNBP4, FNIP1, FOXO3, FOXP1, FSCN1, FSD1L, FTH1, FTL, FUNDC2, FUS, FXR1, GAA, GABARAPL2, GADD45A, GADD45GIP1, GAL, GALK1, GAMT, GAPDH, GARS1, GCSH, GDF15, GDI2, GET1, GGA1, GGCT, GGH, GGNBP2, GHITM, GINS2, GLCE, GLG1, GLO1, GLRX3, GLRX5, GLUL, GMNN, GNAS, GNB2, GNB3, GNB5, GNG11, GNG5, GNGT1, GNL2, GNL3, GOLGA4, GOLGA8A, GOLGA8B, GORASP2, GOT2, GPATCH2, GPATCH4, GPATCH8, GPBP1, GPC6, GPI, GPM6B, GPX4, GRHPR, GRINA, GRPEL1, GRSF1, GSE1, GSPT1, GSTA4, GSTO1, GSTP1, GTF2A2, GTF2F2, GTF2H5, GTF2I, GTF3A, GTF3C6, GTPBP4, GUCA1A, GUK1, H1-10, H1-2, H2AC25, H2AZ1, H2AZ2, H3-3A, H3-3B, H4C3, HACD3, HADH, HADHA, HADHB, HAUS1, HAX1, HDAC2, HDDC2, HDGF, HDGFL3, HDHD5, HEATR1, HECTD1, HERPUD1, HES6, HGS, HIGD2A, HINT1, HLA-A, HLA-C, HM13, HMGA1, HMGB1, HMGB2, HMGB3, HMGN1, HMGN2, HMGN3, HMGN5, HMGXB4, HNRNPA0, HNRNPA1, HNRNPA2B1, HNRNPA3, HNRNPAB, HNRNPC, HNRNPD, HNRNPDL, HNRNPF, HNRNPH1, HNRNPH3, HNRNPK, HNRNPM, HNRNPR, HNRNPU, HOOK2, HPRT1, HSBP1, HSD17B10, HSD17B11, HSD17B12, HSF1, HSP90AA1, HSP90AB1, HSP90B1, HSPA5, HSPA8, HSPA9, HSPB1, HSPD1, HSPE1, IAH1, IARS1, ID1, ID3, IDH2, IDH3B, IER2, IER3IP1, IFRD1, IGBP1, IGF2BP2, IGSF21, IK, IL32, ILF2, ILF3, IMMT, IMP3, IMP4, IMPDH1, IMPDH2, IMPG2, INTS6, IPO5, IPO7, IPO9, ISCU, ISOC2, ITFG2, ITGB3BP, ITM2B, ITPA, JAGN1, JMJD1C, JPT1, JSRP1, JTB, JUN, JUNB, KANSL1, KARS1, KAT2A, KCNK12, KDELR1, KDELR2, KHDC4, KHDRBS1, KIAA0319L, KIAA0586, KIF19, KIF1B, KIF21A, KIF5B, KLF6, KLHL41, KMT2E, KNOP1, KNSTRN, KPNA2, KPNB1, KREMEN2, KRT10, KTN1, KXD1, LAGE3, LAMB1, LAMP1, LAMTOR1, LAMTOR4, LAMTOR5, LAP3, LAPTM4A, LAPTM4B, LARP1, LARP7, LARS1, LCORL, LDHA, LDHB, LETMD1, LGMN, LMAN1, LMNA, LONP2, LOXL1, LRPAP1, LRPPRC, LSM2, LSM3, LSM4, LSM5, LSM6, LSM7, LSM8, LTA4H, LTAP1, LTBP4, LUC7L3, LY6E, LYAR, LYPD2, LYPLA1, LYRM1, LYRM4, MACF1, MACROD1, MACROH2A1, MAD2L1, MAGED2, MAGOH, MAGOHB, MAP1B, MAP1LC3B, MAP4, MAPK1IP1L, MAPRE1, MARCHF6, MARCKS, MARCKSL1, MARS1, MAT2A, MAZ, MCM3, MCM7, MCRIP2, MCTS1, MDH1, MDH2, MDM2, MDM4, MED13L, MED19, MED6, METAP2, METTL15, METTL23, METTL26, METTL5, METTL9, MFAP4, MFF, MGST1, MGST3, MICOS10, MICOS13, MIF, MKI67, MLF2, MLST8, MMAB, MMADHC, MMP2, MND1, MOB4, MORF4L1, MORF4L2, MPC2, MPHOSPH10, MPLKIP, MPST, MRFAP1, MRPL10, MRPL11, MRPL12, MRPL14, MRPL15, MRPL16, MRPL17, MRPL18, MRPL20, MRPL21, MRPL22, MRPL23, MRPL24, MRPL27, MRPL28, MRPL3, MRPL32, MRPL33, MRPL36, MRPL37, MRPL4, MRPL40, MRPL41, MRPL42, MRPL43, MRPL45, MRPL50, MRPL51, MRPL52, MRPL55, MRPL57, MRPL9, MRPS10, MRPS12, MRPS15, MRPS16, MRPS18B, MRPS18C, MRPS2, MRPS21, MRPS23, MRPS26, MRPS33, MRPS34, MRPS35, MRPS5, MRPS6, MRPS7, MRPS9, MRTO4, MSI2, MSRB2, MT1X, MT2A, MT3, MTCH1, MTCH2, MTDH, MTF2, MTHFD2, MTX2, MVP, MXRA5, MYC, MYDGF, MYG1, MYL1, MYL11, MYL12A, MYL12B, MYL4, MYL6, MYL6B, MYOD1, MZT1, MZT2A, MZT2B, N4BP2L2, NAA10, NAA15, NAA20, NAA25, NACA, NAP1L1, NAP1L4, NARS1, NASP, NAT9, NAXE, NBDY, NBEAL1, NCBP2, NCBP2AS2, NCKAP5, NDFIP1, NDN, NDRG1, NDUFA1, NDUFA10, NDUFA11, NDUFA12, NDUFA13, NDUFA2, NDUFA5, NDUFA6, NDUFA8, NDUFA9, NDUFAB1, NDUFAF2, NDUFAF3, NDUFAF4, NDUFAF8, NDUFB1, NDUFB10, NDUFB11, NDUFB2, NDUFB3, NDUFB4, NDUFB5, NDUFB6, NDUFB7, NDUFB8, NDUFB9, NDUFC1, NDUFC2, NDUFS2, NDUFS3, NDUFS4, NDUFS5, NDUFS6, NDUFS7, NDUFS8, NDUFV1, NDUFV2, NDUFV3, NEB, NEDD8, NELFCD, NELFE, NEMF, NENF, NETO2, NEUROD1, NF1, NFASC, NFE2L2, NFIB, NFKBIA, NGDN, NHERF1, NHP2, NIFK, NIP7, NIPSNAP2, NKTR, NKX2-5, NME1, NME4, NME7, NOB1, NOC2L, NOC3L, NOL11, NOL7, NOL8, NOLC1, NONO, NOP10, NOP16, NOP53, NOP56, NOP58, NOPCHAP1, NPC2, NPDC1, NPEPPS, NPM1, NPM3, NPW, NR3C1, NRBP1, NREP, NRL, NRN1, NRP2, NSA2, NSFL1C, NSMCE1, NSRP1, NT5C, NT5C3B, NTM, NTPCR, NUCKS1, NUCLEOLIN, NUDC, NUDCD2, NUDT1, NUDT15, NUDT4, NUDT5, NUF2, NUP107, NUSAP1, NUTF2, NXT1, OARD1, OAZ1, OAZ2, OCIAD1, OCIAD2, ODC1, OLA1, ORC6, ORMDL1, OS9, OST4, OSTC, OTUB1, OTX2, OXA1L, OXLD1, P4HB, PA2G4, PABPC1, PABPC4, PAICS, PAIP2, PAK1IP1, PAPSS1, PARK7, PARP1, PBDC1, PBK, PCBD1, PCBP1, PCBP2, PCBP4, PCLAF, PCMT1, PCNA, PCNP, PCNX4, PCOLCE2, PDAP1, PDCD2, PDCD5, PDCD6, PDE6A, PDHA1, PDIA3, PDIA4, PDIA6, PDK1, PDLIM1, PDLIM3, PEBP1, PERP, PES1, PFDN2, PFDN4, PFDN5, PFDN6, PFKM, PFN1, PFN2, PGAM1, PGD, PGK1, PGLS, PGRMC1, PHB1, PHB2, PHF14, PHF20, PHGDH, PHIP, PHLDA3, PHPT1, PIAS2, PIEZO1, PIGP, PIN1, PKM, PKN2, PLAAT1, PLCG2, PLEKHA5, PLEKHJ1, PLK1, PLP2, PLTP, PMAIP1, PMF1, PMPCA, PMPCB, PNISR, PNKD, PNN, PNO1, PNRC1, PNRC2, PODXL2, POGZ, POLD2, POLDIP2, POLE3, POLE4, POLR1D, POLR1G, POLR2B, POLR2C, POLR2E, POLR2F, POLR2G, POLR2H, POLR2I, POLR2J, POLR2J3, POLR2K, POLR2L, POLR3K, POMGNT2, POMP, POP7, PPA1, PPA2, PPDPF, PPHLN1, PPIA, PPIB, PPIF, PPIG, PPM1G, PPP1CA, PPP1CB, PPP1CC, PPP1R14A, PPP1R14B, PPP2CA, PPP2R1A, PPP2R2B, PPP4C, PQBP1, PRCC, PRDX1, PRDX2, PRDX3, PRDX4, PRDX5, PRDX6, PRELID1, PRH1, PRKAR1A, PRKCSH, PRKD3, PRKDC, PRMT1, PRNP, PROCR, PRP4K, PRPF31, PRPF38B, PRPF40A, PRPS1, PRR13, PRRC2A, PRRC2C, PRXL2A, PSAP, PSAT1, PSIP1, PSMA1, PSMA2, PSMA3, PSMA4, PSMA5, PSMA7, PSMB1, PSMB2, PSMB3, PSMB4, PSMB5, PSMB6, PSMB7, PSMC1, PSMC3, PSMC5, PSMC6, PSMD1, PSMD12, PSMD14, PSMD3, PSMD4, PSMD7, PSMD8, PSME1, PSME2, PSMG1, PSMG2, PSMG3, PTCD3, PTCHD1, PTGES3, PTMA, PTMS, PTPN4, PTRHD1, PTTG1, PUM3, PUS1, PUS7L, PWP1, PXMP2, PYCR1, PYURF, QARS1, QPRT, QTRT1, RAB11A, RAB13, RAB1A, RAB4A, RAB5C, RAB5IF, RAB7A, RABAC1, RABGGTB, RAC1, RAC3, RACK1, RAD21, RAD23A, RAD51C, RALA, RALBP1, RALGPS2, RALY, RAN, RANBP1, RANBP17, RBBP4, RBBP6, RBBP7, RBM17, RBM25, RBM26, RBM3, RBM39, RBM4, RBM47, RBM6, RBM8A, RBMX, RBMX2, RBP3, RBPJ, RBX1, RCN1, RCN2, RD3, RDX, REEP5, REV3L, REXO2, RFC1, RGS10, RGS16, RHBDF2, RHEB, RHOA, RHOB, RHOBTB3, RHOT2, RIF1, RMND1, RNASEH2B, RNF126, RNF5, RNF7, RNH1, RNMT, RNPEP, RNPS1, RO60, ROCK1, ROMO1, RORA, RP1, RPA3, RPAIN, RPF2, RPL10, RPL10A, RPL11, RPL12, RPL13, RPL13A, RPL14, RPL15, RPL17, RPL18, RPL18A, RPL19, RPL21, RPL22, RPL22L1, RPL23, RPL23A, RPL24, RPL26, RPL26L1, RPL27, RPL27A, RPL28, RPL29, RPL3, RPL30, RPL31, RPL32, RPL34, RPL35, RPL35A, RPL36, RPL36A, RPL36AL, RPL37, RPL37A, RPL38, RPL39, RPL39L, RPL4, RPL41, RPL5, RPL6, RPL7, RPL7A, RPL7L1, RPL8, RPL9, RPLP0, RPLP1, RPLP2, RPN2, RPRML, RPS10, RPS11, RPS12, RPS13, RPS14, RPS15, RPS15A, RPS16, RPS17, RPS18, RPS19, RPS19BP1, RPS2, RPS20, RPS21, RPS23, RPS24, RPS25, RPS26, RPS27, RPS27A, RPS27L, RPS28, RPS29, RPS3, RPS3A, RPS4X, RPS4Y1, RPS5, RPS6, RPS7, RPS8, RPS9, RPSA, RRP1, RRP15, RRS1, RSBN1L, RSL1D1, RSL24D1, RSRC2, RTF1, RTF2, RTL8A, RTN3, RTN4, RTRAF, RUVBL1, RUVBL2, RWDD1, S100A1, S100A13, S100A16, SAC3D1, SAG, SAP18, SAR1A, SARAF, SAT2, SBDS, SBNO1, SCAF11, SCAF4, SCAND1, SCAPER, SCARB2, SCCPDH, SCOC, SDC2, SDCBP, SDCCAG8, SDHAF3, SDHB, SDHC, SEC11A, SEC11C, SEC31A, SEC61B, SEC61G, SEC62, SEC63, SECISBP2, SELENOF, SELENOH, SELENOK, SELENOS, SELENOW, SEM1, SENP6, SEPTIN2, SEPTIN7, SERBP1, SERF2, SERP1, SERPINF1, SET, SETD5, SF1, SF3B1, SF3B2, SF3B5, SF3B6, SFPQ, SFT2D1, SFXN1, SGCA, SGTA, SH3BGRL, SH3BGRL3, SHMT2, SINHCAF, SIVA1, SKA2, SKP1, SLBP, SLC16A1, SLC16A3, SLC1A2, SLC1A7, SLC25A22, SLC25A3, SLC25A33, SLC25A37, SLC25A38, SLC25A39, SLC25A4, SLC25A5, SLC25A6, SLC29A4, SLC38A1, SLC38A5, SLC3A2, SLC4A2, SLC75A1, SLIRP, SLTM, SMARCA4, SMARCB1, SMC2, SMC3, SMC4, SMCHD1, SMDT1, SMIM20, SMIM26, SMIM30, SMIM7, SMS, SND1, SNF8, SNRNP200, SNRNP70, SNRPA, SNRPA1, SNRPB, SNRPB2, SNRPC, SNRPD1, SNRPD2, SNRPD3, SNRPE, SNRPF, SNRPG, SNRPN, SNU13, SNW1, SNX3, SOD1, SON, SOWAHC, SOX4, SOX6, SPATS2L, SPCS1, SPCS2, SPG21, SPG7, SPTAN1, SPTBN1, SPTSSA, SQLE, SREK1, SRGAP3, SRI, SRM, SRP14, SRP19, SRP72, SRP9, SRPK1, SRRM1, SRRM2, SRSF1, SRSF10, SRSF11, SRSF2, SRSF3, SRSF4, SRSF5, SRSF6, SRSF7, SRSF9, SSB, SSBP1, SSNA1, SSR1, SSR2, SSR3, SSR4, SSRP1, SSTR2, SSU72, ST13, STARD7, STIP1, STK25, STK4, STMN1, STMP1, STOML2, STRAP, STUB1, STX3, SUB1, SUCLG1, SUMO1, SUMO2, SUMO3, SUPT16H, SVBP, SYF2, SYNC, SYNCRIP, SYNGR1, SYP, SYT1, TAF1D, TAF7, TALDO1, TARBP1, TATDN1, TAX1BP1, TBCA, TBCB, TBCD, TCEA1, TCEA3, TCF25, TCP1, TDG, TECR, TERF2IP, TFAM, TFG, TFPI2, TGS1, THBS4, THOC2, THOC7, THRAP3, TIAL1, TIMCC, TIMM13, TIMM17A, TIMM17B, TIMM44, TIMM50, TIMM9, TIMP1, TK1, TKT, TLCD3B, TLE4, TMA7, TMBIM6, TMCO1, TMED2, TMED3, TMED4, TMED9, TMEM106C, TMEM11, TMEM123, TMEM147, TMEM14B, TMEM14C, TMEM160, TMEM165, TMEM18, TMEM205, TMEM208, TMEM219, TMEM230, TMEM258, TMEM260, TMEM33, TMEM38B, TMEM59, TMEM9, TMEM97, TMSB10, TMSB4X, TMX2, TNNC2, TNNI1, TNNT2, TOB2, TOMM20, TOMM22, TOMM40, TOMM7, TOP1, TOP2A, TPD52, TPGS2, TPI1, TPM1, TPM2, TPM3, TPR, TPRKB, TPT1, TPX2, TRA2B, TRAF4, TRAP1, TRAPPC6A, TRIAP1, TRIM44, TRIR, TRMT1, TRMT10C, TRMT11, TRMT112, TRMT13, TSC22D1, TSG101, TSPAN3, TSPAN4, TSPAN7, TSPO, TSR1, TTC14, TTC19, TTC3, TTF1, TTN, TUBA1A, TUBA1B, TUBA4A, TUBB, TUBB4B, TUFM, TXN, TXN2, TXNDC17, TXNIP, TXNL1, TXNL4A, TYMS, U2SURP, UBA2, UBA52, UBAP2, UBB, UBC, UBE2C, UBE2D2, UBE2D3, UBE2E3, UBE2G2, UBE2I, UBE2L3, UBE2N, UBE2S, UBE2T, UBE2V2, UBE3A, UBL5, UBXN1, UBXN4, UCHL1, UFC1, UGP2, UNC119, UNG, UQCC2, UQCC3, UQCC6, UQCR10, UQCR11, UQCRB, UQCRC1, UQCRC2, UQCRFS1, UQCRH, UQCRQ, UROS, USP1, USP15, USP16, USP18, USP22, USP32, USP34, USP8, UXT, VAMP2, VAPA, VARS1, VBP1, VCL, VCP, VDAC1, VDAC2, VDAC3, VIM, VKORC1, VMP1, VPS28, VPS29, VPS51, VRK1, WAC, WBP11, WBP2, WDR43, WDR45B, WDR74, WSB1, WTAP, XBP1, XRCC5, XRCC6, XRN2, YBX1, YBX3, YIF1A, YIPF4, YME1L1, YTHDF2, YWHAB, YWHAE, YWHAH, YWHAQ, YWHAZ, YY1, ZC3H15, ZCRB1, ZFAND1, ZFAND5, ZFAND6, ZFAT, ZMYM2, ZNF207, ZNF292, ZNF511, ZNF518A, ZNF581, ZNF593, ZNF638, ZNF644, ZNF692, ZNF706, ZNF75A, ZNG1A, ZNHIT1, ZNHIT3, ZRANB2, ZWINT
